Paper: PMC11774237
Source: Rummagene, which extracts columns of genes from supplementary tables. Genes are given as human symbols even where the study used another organism, and not in the table's order.

Column: MCO2-6-e70083-s001.pdf-8-Gene
Genes (38): ROCK2, GRK2, ERN1, PIKFYVE, MST1R, EFNA5, MAP3K7, IKBKE, PRKCZ, DCLK2, PRKCB, CKS2, PLK1, NRBP2, AK3, DGKA, CLK2, ADPGK, ULK3, AK1, DDR1, CDKN1A, PIM3, HIPK4, PRKCE, STK33, PRKACG, CSNK2A2, PFKM, DLG1, DLG3, EGFR, ROR2, PI4K2B, COASY, MAP3K11, STK25, DDR2

Column: MCO2-6-e70083-s001.pdf-9-PIP5K1B
Genes (29): ERN2, MYLK, NME3, CHEK2, AKT2, RSKR, IRAK4, CIB2, STK24, CDKL5, LMTK3, SIK2, CAMK4, MAPK3, EPHA7, ITPKC, EPHA3, PRKAR2B, PRKCA, BRD2, DSTYK, NME4, CDKL2, CDK17, STK40, PKMYT1, DYRK4, CALM2, ROCK1

Column: MCO2-6-e70083-s001.pdf-10-Gene
Genes (40): AGK, MKNK1, CRKL, HIPK4, CLK2, NIM1K, NEK8, CALM2, AK3, GRK7, CSK, CDK8, SCYL1, LATS1, PNCK, CDK16, MAGI3, TSKS, CDK11B, MAP3K13, PIK3R1, EPHA2, ATM, UCKL1, TGFBR1, PRKAB2, BMX, PKN3, MAPKAPK2, CDK12, PINK1, SIK2, MARK2, GNE, PAK6, IPMK, DGKK, PFKFB1, DYRK2, ELP1

Column: MCO2-6-e70083-s001.pdf-11-TESK2
Genes (34): PGK2, DLG1, ADCK5, MAP2K3, TAOK1, CHUK, DLG4, BCKDK, LRRK1, CAMK4, RYK, DGKB, TGFBR2, ALDH18A1, CSNK1A1, PRKDC, PIM1, FGFR1, GRK4, DYRK4, DAPK2, FN3K, JAK3, CSNK1D, FYN, KCNH2, PAK2, ALK, AURKC, MARK1, PFKFB4, TAF1L, PTK7, FN3KRP
